Paper: PMC7063850
Source: Rummagene, which extracts columns of genes from supplementary tables. Genes are given as human symbols even where the study used another organism, and not in the table's order.

Column: medscimonit-26-e920351.nxml--Name
Caption: mRNA with β-actin as the internal reference. The primers we used are shown in **Table 2**  The primers used in this studyPIK3R3PIK3R5AKT1AKT2AKT3mTORβ-actin
Genes (5): AKT2 AKT3 PIK3R3 PIK3R5 AKT1
